Paper: PMC8073995
Gene lists read by software from the paper's tables and supplementary files (Rummagene). Names were converted to human gene symbols, whatever the organism studied; row order is not kept.

Column: cells-10-00923.nxml--Splicing_Factor
Caption: of many genes, including known cancer driver genes, and promotes tumorigenesis [18,19] (Figure 1, **Table 1**)  Aberrant splicing depending on mutations or different expression of splicing factors in cancersnRNA mutation associate with aberrant alternative splicingU1 snRNAMutations in splicing factors affect cancerSF3B1SRSF2U2AF1ZRSR2Differential expression of splicing factors affect cancerSF3B2SRSF1SRSF3hnRNP A1hnRNP HhnRNP KRBM4RBM5
Genes (9): RBM4, RBM5, SF3B1, SF3B2, SRSF1, SRSF2, SRSF3, U2AF1, ZRSR2
